Paper: PMC13525491 (part 4 of 5)
Source: Rummagene, which extracts columns of genes from supplementary tables. Genes are given as human symbols even where the study used another organism, and not in the table's order.

Column: FSB2-40-e72246-s001.xlsx-Cell-specific_phosphoprotein-Unnamed_4
Genes (1863): PNN, MIIP, YTHDC2, RPL13, KRT18, SLC7A2, WNK1, KIAA1671, WNK2, PLEC, XRCC1, NOSIP, GDI2, CLDN7, BAG4, MCMBP, NISCH, POLA2, BRAP, MACROH2A1, NRBP1, GPI, ZNF638, GTF3C4, SF1, ATXN7, EVL, TNFRSF21, STIP1, MDH1, RPRD1B, KLF3, TRIO, CRACD, PHF6, CALU, SCAF11, STX7, HNRNPU, USP24, EVA1B, CCKBR, EEF1G, HSP90AA1, NAT10, ROCK1, RPS2, HECTD4, BAG6, HSP90B1, EXOC1, DDX24, SPIRE2, RCC1, DHX57, USP32, LASP1, SHROOM3, VPS4A, LMBRD1, RBM15B, PTPN2, RBM33, SART1, DKC1, INTS12, DNAJB2, AP2A1, LRRC8A, DDX10, ANLN, ARHGAP27, OSBPL8, POGZ, UBAP2, NACC1, ITGB4, EP300, EIF5, WWOX, DYRK1A, SRRM1, IRF2BP1, TEX2, PFKL, TANC2, TWF1, NOP58, OGFR, PDLIM1, SH2B2, ANXA1, RBM26, PPP1R12C, RETREG2, SLC7A4, PTPN1, SFPQ, MAP7D2, PAGR1, SEC23IP, SCRIB, STAM, CEP170B, CIZ1, ARK2N, R3HDM1, WDR70, CETN2, RICTOR, HSPA5, CBS, SF3A1, WIZ, DHX29, PTK2B, AHCTF1, MED1, GPRC5A, NSD1, LEMD2, CHERP, SMG6, DENND1A, NFX1, NBPF20, STIM1, MAP3K7, ESF1, FLNC, RPL12, OXSR1, PRRC2C, NAF1, ZNF326, GAB2, LARP1B, RNF4, EAPP, CALCOCO1, PWP1, NUP133, SLC44A2, ACSS2, CANX, SPEN, LAD1, RBM34, EIF4H, KIF3B, PPP1R12A, WRNIP1, GPN1, PPP1R14A, ATXN2, METTL3, RPS6KB2, TMEM201, EZH2, USP36, H4C9, APPL1, PBDC1, ALDOA, ANKHD1, ITPRID2, LMOD1, EEF2, NCOA7, PABIR1, PALM, DDX54, CHD1, PSMD1, RRP1B, NKTR, CCDC186, SH3BP5L, CLDN6, SEPTIN2, PCM1, SRSF5, SBNO1, ILF3, RPS6KA4, CDK7, ERBB2, DCAF15, MYCBP2, AMOTL1, OSBPL3, HTATSF1, RIF1, PTPN12, PPP4R3A, PKM, KLC1, ENTREP1, RPL19, CDC42BPA, RPL15, FRMD8, VASP, GCFC2, EHBP1L1, CTTN, MYBBP1A, DHCR7, RRM2, CHD4, ATP2B4, TRPM7, PATL1, PPIL4, MAGED2, PHF8, SLK, H4C12, TMSB4X, PARG, ZNF101, PCDH1, KANK1, SETD2, RAP1GAP, RPS8, RSL1D1, KLRG2, NCK1, SHROOM2, FAM53C, MYPOP, TTYH3, COPE, CHD2, DLX6, SMARCC1, SPICE1, VAMP4, ERMP1, RBM17, DVL3, CXorf49, DIS3L2, YBX3, DOCK7, KDM2A, RETREG3, EAF1, DNAJC21, C19orf47, ZBTB21, NDRG1, AP3D1, WDR59, PDPK1, HS1BP3, SND1, PDLIM4, TMEM115, ARFGAP2, VPS50, NUP35, MTA2, CDC37, ZSWIM8, ZFP36L1, CBLB, BBX, SSB, SLC20A2, PPFIA1, BYSL, TLN1, RAB11FIP1, U2SURP, TBX3, CAMLG, PRRC2A, SPTAN1, TRA2A, HMG20A, TACC3, PGAM1, GATAD2A, ABLIM1, BAZ2A, ARFIP1, WAPL, SSR3, IRS2, HIRIP3, TLN2, REXO1, LARP4B, EPS8, SAC3D1, LYN, YTHDC1, CRTC3, UTP3, PRRC2B, KIF21A, ELL, KIDINS220, NECTIN2, CLASP2, ADAM9, SH3PXD2B, SORBS1, CCNYL1, H3-7, PAGE4, XPO4, NSUN5, AFAP1, SEPTIN9, NCAPD2, DAXX, SAFB, SPAG9, PIK3C2B, CCAR2, DMD, PATJ, RPUSD2, SH3BP4, HMGA1, PTGES3, RPS6KA3, PPP6R1, MGA, CARHSP1, TRIM3, HNRNPF, MARK2, CRACDL, RBM27, KIF1C, NFATC2, GLYR1, AAAS, DEK, SCAF8, KLC2, CCDC6, FASN, PTPN3, H4C5, NME1, HSPB1, RANBP3, ZNF318, SLC19A3, DNMT1, CPD, RBM15, STARD10, DHX8, TTF2, MTFR1L, PPP2R3A, ATN1, TBC1D5, WIPF2, PKP3, TP53BP2, ARID3B, EIF3F, EP400, CHEK2, NOC2L, LYAR, ZDHHC14, AKR1B1, GPALPP1, SET, AKAP8L, HMGN3, SCAPER, PEG3, EPB41, LIN9, USO1, AKAP13, EIF4G1, NHSL1, RANBP9, TACC1, SERBP1, USP20, CAST, NIBAN2, EMD, SCFD1, PALM3, TAOK1, EPS8L2, CLIC4, MAPK6, MINK1, H4C1, DDX3X, PIEZO1, SIPA1, XAGE2, GGA3, DOCK5, ATF2, OPTN, CTNNA1, DOCK4, EIF4G3, WDCP, UNG, HIC2, SLC4A7, DPYSL2, ACTN4, PTBP1, WDR20, HTT, ABL2, H4C2, KIAA1191, ETV3, ARHGAP12, GCC2, ITSN1, ANXA2, DBR1, LIN28B, ARFGEF2, NUP160, BRI3BP, PELP1, CLINT1, SAP130, TENM3, PLPBP, WDR26, PTK2, TNS1, ATXN1L, UFL1, ISCU, AMOT, CLNS1A, GOLGA4, KRI1, HERC1, API5, WDHD1, KCTD12, ATP11A, CSTF2, DSN1, IQGAP1, FAM174C, MRPS16, WFS1, RPL17-C18orf32, NAA10, PPP1R2, WBP4, SMARCA2, KRT7, CEP135, CLN6, PEA15, JPT2, JUND, ALG3, SMTN, PI4KB, HSPA4, SNW1, FNBP1, ZMYND8, RCOR1, DSC2, MYO18A, MSH6, GRAMD1B, MTMR4, CCDC9, SYNPO, NMT1, INPPL1, HDAC5, SGPP1, TOR1AIP1, FKBP15, GTF2IRD1, SRSF4, SLC2A1, PLEKHA5, UIMC1, DNAJB6, NEXN, SIRT6, APTX, TMX1, PRTG, ACIN1, MAP4K4, GLCCI1, LUZP1, SAFB2, C1orf52, SLBP, SUZ12, NAA38, POU2F1, NME1-NME2, HLCS, PPP1CB, H4C15, SERINC1, PHLDB1, CHRAC1, SMARCA5, MAVS, HDLBP, COPB2, WDR75, KIF13B, FRYL, NFATC2IP, NAB2, RASAL2, PLCD3, TOM1, CLCC1, ALS2, STAT3, SURF6, BCORL1, DDX42, SRCAP, ATRX, FANCI, TJP1, PDE4D, CRKL, BICD2, SEC16A, DDX41, ILKAP, PDAP1, CWC22, TNFAIP3, TRPV2, ZNF316, RANBP2, PSD4, BAIAP2, FAM169A, LGALSL, NFRKB, ERBB3, SHANK2, LNX1, ARHGEF18, RBMX, CCNL2, YBX1, LSM11, MAP2K2, RPS27, EIF4ENIF1, SFSWAP, KMT2B, ARHGAP32, CLIP1, MCM3, PRPF38B, EPB41L1, AFTPH, ARRB1, YWHAQ, RAF1, PALLD, TNIK, H4C16, FKBP4, NANS, PGK1, KRT19, ATF7IP, TRIM24, ARAF, LENG8, NOM1, UBE2J1, ABI1, RAD23A, IGF2BP1, HCFC1, PPP2R5E, KDM1A, RABEP1, RPLP2, SLIRP, ST13, EGFR, GTF2F2, MORC2, OCLN, WRAP53, SMARCA4, KANK2, ANKZF1, KPNA3, KIF23, PARN, POLR1D, XPC, CC2D1A, PPP1CA, AEBP2, AP3B1, IARS1, PPL, KDM5C, WDR33, GRAMD2B, STK10, PPFIBP1, RAB11B, ARHGEF11, TFG, GTF3C2, DYNC1H1, TSLIG2, CDK17, PBXIP1, SZRD1, AKT1S1, PRDM2, AHNAK, THRAP3, MARK3, FGA, ZNF703, STUB1, RPS25, AKAP17A, MAGEA4, SH2D3A, PPP1R13L, EVI5, RPL14, NPAT, PDLIM5, TEAD3, PRKCZ, ZFHX3, IKBKB, PCF11, ABR, RTKN, MELK, IFIT3, ACACA, EPN2, SLC4A2, MARCKS, EMC8, PPP6R3, MAST2, PTDSS2, LRWD1, FTSJ3, BAD, PUS7, MAP7, TRIP10, AATF, ARF3, SRSF2, KPNA4, BCL9L, GAB1, PNISR, WDR44, SRPK1, MYL12A, ARID4B, ACLY, MYO5B, EHD2, H4C3, NPLOC4, EIF2B1, ASAP1, RNF113A, CTDP1, PAWR, PRKAR1A, GAPDH, HSH2D, CDK2, MRTFA, SCML2, EIF4EBP2, MAPK4, IVNS1ABP, MSX2, GORASP1, DAB2IP, MCM10, PCNT, SMC4, CPSF1, RTN4, RALGAPA1, PRPF40B, ZFYVE26, TIAM1, BAG3, PHF2, NOLC1, CDKN1B, H4C6, CRYBG2, PGM3, SLC45A4, RAPGEF2, NUP153, CELF1, RBM23, REEP1, BIN1, RBM8A, ANKRD54, RBMXL1, SRRT, VPS4B, BIVM-ERCC5, MCM4, PPME1, SRSF1, C2CD2, ZRANB2, PNPLA6, THOC2, PDZD2, MAP3K20, STAU1, KRT23, CCNE1, MYL6, PPIG, MUS81, NRDC, CD2BP2, HNRNPD, CDC20, JPT1, ANKIB1, COBLL1, SRSF11, TMF1, NAA30, ZFC3H1, TRMT1, STAT1, CHAF1B, MCM3AP, UFD1, BCL7C, THOC5, PNPLA2, AFF4, ARID3A, HNRNPH1, PRKAB2, BCLAF1, H1-4, UBE2E2, SLC39A7, OIP5, ARPP19, NAP1L4, APC, GBF1, NEDD1, PARP4, SHARPIN, SMARCAD1, SPRY4, SLC38A3, RBBP8NL, GAPVD1, ZBTB7A, PRPSAP2, YY1, DOCK9, NUMA1, ZC3H4, BLTP1, CASP2, TMOD3, CDK11B, GLI3, PDLIM2, CCDC97, FTH1, ADGRE5, VSIR, ARHGEF5, PCIF1, PRKD2, SVIL, EFHD2, PLEKHO2, C9orf78, PDHA1, PAK2, CPSF6, MAP3K1, BRDT, SPATS2L, SMPD4, ANAPC1, OGA, TRAPPC12, KHDRBS1, RNPS1, TRPV3, MAP1S, MARVELD2, SLC4A4, GPAT3, EEF2K, RAB8A, MICALL1, RBM14, KHSRP, NHSL3, SCAF1, CHD8, SSR1, WASHC2A, UBA1, GIGYF2, MTA1, BUD13, ELAC2, PAK6, DDA1, SLC11A2, CLN3, CDYL, NUMB, RPP25L, VIRMA, GIPC1, IQGAP2, STXBP5, CAMSAP1, NFIL3, TTC7B, AIFM1, TJP3, ABCF1, EIF2A, FSAF1, CRYBG1, HABP4, ZNF639, RILPL1, TNS3, FAM110A, CTNND1, ARHGAP11A, GPS1, CLTC, PSTK, CDK18, LARP7, SEC31A, NAV2, NSUN2, RPL23A, ARHGAP5, ZC3HAV1, HNRNPC, IWS1, RBM39, ANAPC4, DSP, M6PR, ACTB, DOT1L, MTA3, NUFIP2, TBX2, DST, TAF12, NASP, TMCC2, TOP2A, RHPN2, RBM6, SLC43A2, FILIP1L, PGRMC2, ZFR, ATRIP, VAPB, DFFA, HNRNPL, DNAJC1, SH3D19, RPS10, ZNF532, U2AF2, RPL31, LRCH3, SMC3, WDR3, TSC22D4, SAMD4B, FBRS, BABAM1, ZNF592, ZNF687, TMX2, TRIP12, ERCC6L, GTF3C1, TMEM40, UHRF1, PDXDC1, PHLDB3, FAM234A, NUP88, LBR, KIAA1143, WASL, PTPRA, SF3B1, MID1, PXN, CEP170, HOOK3, PPP1R10, MEPCE, NOL8, SUPT16H, ZYX, HNRNPA1, G3BP1, FUBP1, MYO1C, ZC3HC1, ZNF830, BUB1B, HDAC4, ARID4A, NFKB2, POLR1G, KRT8, SP100, WWC1, G3BP2, TCOF1, ERF, CTR9, VCP, SEPTIN7, H2AX, UBR5, SYNRG, LRCH1, LRRFIP2, GRIP1, RHBDF1, AKAP8, EPS15, GJA5, EPN1, AMFR, ACTR8, IFIH1, SLC38A1, DDX46, KMT2D, SLC25A46, NSFL1C, GNL1, ZFP91, MVD, UBE2E3, CNOT3, KMT2C, SNX17, DNAJC5, YJU2B, PARVA, NSD3, PIK3C2A, NIFK, LMNA, RPAP3, MPHOSPH10, FCHO2, PI4K2A, MYH9, TSC2, MFAP1, MTUS1, MON2, PNKP, CGN, ACTA2, SACK1H, PLIN3, PRMT2IP, MICAL1, CNNM4, HSP90AB1, ARHGEF35, EHBP1, ZNF148, CCNK, PFKFB2, KAT7, SLX4, ATP13A3, CDCA3, DCAF5, CDCA5, CDK11A, PSMD2, POLR3E, PRKAA1, HDAC2, GORASP2, SEC62, DDX20, RALY, FXR2, MNMIP1, EPS8L1, CSDE1, DCP1A, ARMC1, RIPOR1, CLASP1, MB21D2, BRD4, HUWE1, YWHAZ, RSF1, ORC6, LIMA1, PPAN-P2RY11, SLC35C1, HDAC1, FAM91A1, RERE, TAB3, HSD17B1, CEBPZ, RPLP0, F11R, CSPP1, GNAS, YAP1, LMNB1, MORC3, BZW2, TRIM28, SKA3, MCM2, EZHIP, WDR43, TASOR, PUM2, WDR55, PCBP2, ZFYVE19, LIG1, TCF12, RSRC2, ZNF217, EFR3A, PRCC, ZZEF1, MLLT10, SQSTM1, C2CD5, EIF3C, RALGPS2, TPM1, USP10, SEMA4C, DLG5, PCNP, CBX8, RIC1, RECQL5, FAM219A, LSM14A, BCAR3, VCL, CEP350, USP6NL, SNIP1, CIC, EDC4, TAF3, IL1RAP, PRKAR2A, AAK1, SRSF9, RRP8, GATA2, ZNF106, KCTD3, NR2C1, SUPT6H, SNTB2, WBP11, IRX2, NUDC, CTPS1, ANP32B, AMMECR1, SPINDOC, MARF1, ARFGAP1, DDX51, BCL2L2-PABPN1, ARHGEF12, MYH10, RMDN3, PJA1, TUBA1C, LMNB2, SF3B2, ARHGAP21, CAMK2G, SHTN1, PLEKHG3, PITPNM2, TRA2B, UGP2, CCT4, NF1, COIL, NAA11, SRP72, KNOP1, CKAP5, FCHSD2, SPAG1, GSE1, NCOA6, VDAC1, TPD52L2, RAB11FIP5, KDM1B, HDGF, PLEKHA6, NFKB1, CIAPIN1, TBC1D10A, ASAP3, IRS1, AFF1, HMGN1, LCP1, BPTF, TMEM87A, ENAH, RPAP1, TBC1D10B, TVP23C, TMEM245, DLG1, TOP2B, OPHN1, UNC13B, PCBP1, UBL7, CDK9, SACK1D, HID1, XRN2, ANKS1A, PPM1J, FHDC1, VCPIP1, SMIM13, SLTM, TBC1D1, TLE4, PRAG1, SRSF3, PRPF40A, MZT2B, OTUD5, SENP3, STMN1, UTP20, PTDSS1, CDC42BPG, FOXO4, LATS1, TASOR2, FHOD1, PHLDB2, MSTO1, NFXL1, MIA2, RPL3, SSH1, EFS, LDB1, TBC1D4, USP15, BASP1, OTUD7B, CDK16, SMN1, CAP1, RBM19, APEH, BAZ1B, FNBP4, ASAP2, LSR, PUM1, HSF1, NAV1, ARID5B, DGCR8, PI4KA, MAP7D3, AAGAB, ALB, SRSF10, PHF3, NOP56, MDC1, TMEM131, EIF4EBP1, DPY19L1, ERRFI1, DTX3L, ZNF22, SYNE2, IGSF3, RNPC3, PPIP5K1, RAD18, MTFR1, DUS3L, STT3B, LEO1, ATXN2L, DNMT3B, EIF3B, ZNF185, FXR1, CPSF7, MISP, CFL1, LUC7L3, RAD23B, CPEB4, PRPF38A, H4C14, PRPF3, BSG, SALL4, KDM3A, PAPOLA, WAC, CHMP2B, EIF2S2, ZFAND3, CDC42EP1, STK11IP, ARHGAP10, CCNL1, CALD1, EML4, NHERF1, CDS1, SLAIN2, BCR, MAP7D1, SEC61B, PSRC1, PLCL2, PTS, CDK13, H1-3, CHAMP1, BAG2, DICER1, ENTR1, USP34, RB1, PPP1R18, BAIAP2L1, TOMM70, UHRF2, PKD2, GRHL1, MAK16, IGF2R, ZC3H18, SRF, H1-0, GOLGA2, TMEM237, BLOC1S3, ACSL4, RREB1, POLA1, SMARCC2, PYGO2, ZNRF2, ATAD2, DIAPH3, NUP214, FARP1, MEF2D, TICRR, BCL10, PPIA, DENND4C, UPP1, KIAA1217, SPECC1, RRAS2, FOXL2, RBBP6, BZW1, C1orf35, SYNJ1, ANKRD17, RRBP1, NMNAT1, SNRK, PGM1, CASKIN2, UBR4, POLD3, PRR5-ARHGAP8, RNASEH1, VDAC2, HACD3, MICALL2, KIF4A, UTP18, SYAP1, STRN, NCBP1, TNK1, PDLIM7, FLNA, HECTD1, HAUS6, HASPIN, MPRIP, KSR1, EIF4G2, RGPD4, NCOR2, POLR2A, PLXNA2, ERCC6, PEX14, RBM10, HSD17B4, SH3KBP1, EPB41L3, PWWP2B, ARID1A, NGDN, NCKAP5L, MAP2K7, NELFA, CNOT12, ACBD4, TACC2, TPRN, NEDD4L, ZNF296, CEP131, ARHGEF7, PAXBP1, PEBP1, ZDHHC5, H4C11, NEURL1, CEP43, PPP4R2, HNRNPA2B1, H4C13, NCOA3, SNX2, PDCD11, TP53BP1, UBE2E1, SLC9A1, CD2AP, ARFGEF1, TMPO, PACSIN2, ZC3H15, MOV10, ATAD1, CXorf49B, PRP4K, RAPGEF1, PCGF6, FAF1, SHROOM1, RNF20, PHACTR2, PHACTR4, PRKCI, ZC3H13, SON, USP39, NAP1L1, ERVW-1, AFDN, WWP2, SASH1, TPR, ICE1, PRKCD, ARHGAP17, STK3, KPNA2, SRSF7, JADE3, DENND2B, SYMPK, CLMN, PML, MVP, CGB3, CAMSAP2, KAT6A, SLC16A1, SIRT1, MATR3, HEATR5B, MPZL1, FIP1L1, TTC7A, NUP98, INTS3, LRRFIP1, ADD1, GSK3B, PSIP1, UBE2O, DDX1, GTF2F1, TRIM25, ADAR, AKTIP, SP110, MRE11, FMNL1, SSRP1, RING1, MKI67, BRAF, H4C8, SIN3B, HP1BP3, COG7, ELF4, C2orf72, ARHGAP29, MDN1, PAK4, PCYT1A, MISP3, CCDC86, FBRSL1, SGTA, HMGCS1, ANO6, ZCCHC8, ARGLU1, KLC4, OSBPL10, FRS2, ITSN2, NUCKS1, NUP188, KRT17, SRSF6, MYO5A, PFKP, RBM25, PIP4P1, OSBP, FNDC3A, CPNE1, GPKOW, DYNC1LI1, HSPH1, DLGAP4, FYB1, CAP2, EMC4, AFAP1L2, PBRM1, ING5, HDGFL2, EEF1B2, GTPBP1, GIT1, IRF2BP2, MIEF1, CGB5, H4C4, RAI14, AIF1L, RHBDF2, IGF2BP2, RASA1, EXOC2, STRIP2, SACK1G, ARHGAP35, SMARCA1, VPS13D, TFEB, TOX4, EXOC7, NCBP3, SRFBP1, ARHGEF2, NPM1, PDCD4, PPFIBP2, MIDEAS, TFPT, RBM12B, STIM2, ATG2B, ARAP1, PHRF1, DDX23, SAMHD1, ADCY6, SRRM2, TCF20, DDX18, CDS2, PTPN14, RALBP1, SF3B3, TDRP, RPP30, LMO7, H1-5, EPB41L2, EPS15L1, OCIAD1, GOLPH3, THNSL1, DCAF8, TRAPPC14, ARHGAP45, PRKAB1, MACF1, GRK2, EEF1D, CARMIL1, ENSA, DCTN2, GNG12, ZBTB34, IGF2BP3, GTF3C3, REEP4, MAP4, JMJD1C, UBAP2L, RYBP, OSBPL6, TADA3, FLII, PLEKHF2, PHLDA2, TMEM184B, USP28, CDC42EP4, CSTF3, SPTY2D1, SPECC1L, RABGAP1, ARHGAP1, CBX3, ZNF609, WEE1, CTTNBP2NL, POM121, RIOK2, EPRS1, CXorf38, DNTTIP2, SIK3, MAPRE1, DBNL, H1-2, TJAP1, USP14, KIAA0930, MPDZ, HNRNPA3, CHFR, DDX55, MBD1, DUS2, FBL, TPI1, EHMT2, HNRNPK, MICAL3, MPHOSPH8, NUCLEOLIN, MAST4, CASC3, CCDC137, PHKB, NACA, EPPK1, TAOK3, CLSPN, PKN2, MAP3K4, ESYT2, RPTOR, KDM5A, RALGAPA2, PPHLN1, MTSS2, CCDC120, TMEM214, CHAF1A, PHC3, FNDC3B, INTS1, BIN2, NOP2, BAZ1A, NSRP1, ZGPAT, YRDC, EIF2AK4, RPL30, FDX1, DHX16, CAAP1, PPP1R37, FNBP1L, SEC63, GPBP1L1, SDK2, NCOR1, PPP1R7, HMGXB4, CARS1, S100A11, POLR3C, PDS5B, HOMEZ, TLE3, ELF1, SLC2A3, ATL2, LRBA, RPS3, INCENP, KMT2A, RAMACL, PPP1R11, CAD, CLASRP, NEK9, CBL, PROSER2, ESYT1, PARD3, ERC1, ZC3H11A, PACS1, PHIP, MTRES1, FOXK1, STRN3, SUDS3, H3-4, PACSIN3, YEATS2, CBX1, PPM1G, ZMYM4, PAPOLG, EIF4B, FTSJ1, USP16, REPS1, PGRMC1, IRF2BPL, NCCRP1, FAM193A, MLLT1, SRSF8, SKIC2, GRB7, HYCC2, CGB8, ATG9A, SGTB, THUMPD1, GYS1, BRD8, MCRS1, AGFG1, MAGI1, CENPC, RPL34, NR2F6, LAS1L, CERS5, CRYBG3, GPATCH8, LIG3, PRR5, NIPBL, ADAM19, PEAK1, PKP2, CWC25, PAK1, ANP32A, AKAP12, ZNF814, ANKLE2, HMOX1, RALGAPB, ZC3H14, EIF3H, SDE2, CCNY, TRIM33, HARS2, KIF1B, JCAD, PRR12, TGS1, NLRP2, OTUD3, GTF2I, ELAVL1, BAP1, ZNF800, PTOV1, DTX2, RIC8A, BOD1L1, DDX21, DYNC1LI2, ENO1, SLC16A3, SPATA18, SIPA1L1, RUBCN, PPP6R2, DSG2, MAPRE2, SACK1B, LARP1, RNF169, MTDH, SNRNP70, ATP7B, INF2, DDB2, CCDC88C, RNF2, CDK12, ARHGEF16, GIGYF1, SYDE1, COBL, SLC7A8, DNM1L, TRIP11, RPS6, USP7, STX4, APOBR, GSTA1, SH3BP1, MAP3K2, SPIN1, FIGNL2, CTNNB1, RPRD2, RSRC1, TLE5, MTMR3, MAPK14, CDC42BPB, SNRNP27, SORBS3, HNRNPUL2, SH2D4A, PTMA, FLNB, ITGA6, ZSCAN29, NKAP, EIF2B5, RFC1, AHSG, SDAD1, XRCC6, TFIP11, LARP4, USP8, KTN1, DAB2, RPS28, DIDO1, JPH2, JUP, NELFE, TPD52L1, CDC5L, C6orf132, MYO9B, NELFB, FRMD4A, NCAPG, STARD9, RABGEF1, FYTTD1, UBXN7, STX12, USP33, PAICS, FOSL2, TPD52

Column: FSB2-40-e72246-s001.xlsx-Cell-specific_phosphoprotein-Unnamed_7
Genes (1911): ZNF217, VCL, GYS1, DENND4C, STK10, NAA10, RPLP0, TTYH3, C1orf35, ZFHX3, EIF4A3, PNPLA6, TOP2A, LYAR, APTX, NUDC, PRRC2C, ARAP1, NOP58, RBBP8NL, PTK2, CGB5, USP15, SRSF6, PPP1R10, XRCC6, NUP188, TSSC4, PLEKHA7, EEF1B2, ARHGAP17, SIRT6, TPRN, KRT18, HMOX1, KLC2, PRDM2, M6PR, KIDINS220, TRAPPC14, CDK9, LMBRD1, COIL, PROSER2, UBAP2L, DNAJA1, OPHN1, MRE11, USP24, RAMACL, SPIRE2, RPL19, DAB2, LAD1, IL1RAP, BCLAF1, SMN1, MAP1S, ZNF326, PPIP5K1, OCIAD1, EIF4H, SHTN1, PLCD3, SLC39A7, PPP1R14A, H1-3, MACROH2A1, FLNB, TSC2, PPAN-P2RY11, STX7, CHLSN, ZMYM4, RREB1, NCKAP5L, DFFA, CPSF7, NIBAN2, CIC, TBC1D10A, CDC37, DDX46, ARFIP1, HNRNPA2B1, DIS3L2, SLC20A2, PFKL, ANKRD17, CDKL5, IFIH1, TAB3, SLC38A3, STAU1, ARID1A, SLC12A2, GRK2, ALDOA, STMN1, KLC4, DHX16, SON, ZFYVE19, ERCC6, SIPA1L1, SNW1, SGTA, CEP135, PCM1, PPP2R5E, PACSIN2, CDS2, CDK7, NCBP3, SP100, MXRA8, PTK2B, ARHGAP21, IGSF3, FBXO42, RPLP2, RAB11FIP5, SLC9A1, EIF3H, PWWP2B, STUB1, AFTPH, ATAD1, BAG3, BLTP1, PATJ, SGPP1, HNRNPUL2, PPP1R11, LIN9, NCOR1, LNX1, MINK1, CAMSAP1, SLC45A4, GRIP1, NOSIP, COG4, SLC16A1, CCZ1B, MAPK6, ATRIP, BAG6, PRKAA2, SMC3, PPP2R3A, NSUN5, PLEKHF2, CHCHD3, TACC1, BCL7C, WNK2, ARHGEF16, SENP3, TMOD3, RILPL1, HMGN3, ZNF638, AKTIP, PATL1, PCDH1, ABL2, ARHGEF5, EIF4G2, PSRC1, SLBP, PDLIM7, PPP1R7, NFATC2IP, MAK16, TRAPPC12, NSD3, DOCK1, BYSL, ZFR, WDR44, C9orf78, VCP, PARN, YRDC, CHAMP1, RAPGEF2, MORC3, ARRB1, GNL1, TMSB4X, SRCAP, PLXNA2, PRPF38A, NACA, MPHOSPH10, PFKFB2, OSBPL6, CCDC137, SUZ12, KDM1B, SGTB, HYCC2, SSB, RALY, SNRNP70, HASPIN, DBNL, HUWE1, RBM23, STK11IP, GPALPP1, SPECC1L, ARMC1, PFKP, NELFE, INF2, CLCC1, FASN, SPECC1, STIP1, FTH1, KLRG2, SPINDOC, CLIC4, FAM219A, BPTF, NUP214, SPRY4, RNF31, SF3A1, TCF20, NCAPD2, CCKBR, SHROOM2, GLCCI1, APEH, RFC1, DDX23, CDKN1C, CXorf49, ITSN2, PSTK, PRMT3, MDN1, SLC16A3, CEP76, YJU2B, FHDC1, ABI1, CEP170, DYNC1LI1, MTSS2, ITGB4, ZNF800, TAF3, PPIA, CCNYL1, CHD1, TRMT1, PRPF40A, ABLIM3, H4C5, RPS8, ZC3H14, FNBP1L, TRIM25, TAF6, PSIP1, GTF2IRD1, DPY19L1, POLR3E, NAB2, PIMREG, BCORL1, HP1BP3, DYRK1A, CGB8, LENG8, CWC22, MAP2K2, RPL31, RGPD4, SUFU, SIK3, SLC7A6OS, ZBTB21, BCL2L2-PABPN1, KDM5A, DMXL1, GBF1, GIGYF2, DSC2, PKP3, HERC1, CRYBG2, PPP4R3A, GAB2, JUND, PRPF38B, FANCI, SLC43A2, FCHSD2, PBDC1, JUNB, AKAP8L, OPTN, PCYT1A, TNS3, RANBP3, SH2D4A, TMEM131, MARCKSL1, ZFYVE26, RPP30, FYB1, BCL10, DAB2IP, SLC38A1, MAP2K7, FDX1, MICAL1, TAOK1, MCMBP, EMSY, GPKOW, UBN2, CNNM4, ATG16L1, RETREG2, PGM3, COPB2, ARAF, ARID4A, NCOA3, CCNE1, USP34, KPNA2, MCM4, CBX1, ITGA6, IGF2BP1, SRSF5, BIVM-ERCC5, PHLDB2, JUP, UBXN7, MISP3, ATRX, REEP1, SLC4A7, GPI, U2SURP, GOLPH3, NUP133, SYDE1, MOCS2, R3HDM1, SUDS3, CDCA3, CLNS1A, PRKD2, TOMM70, ARHGEF2, DCAF5, JPH2, NELFB, MICALL1, WDR55, HMGN1, MIDEAS, PWP1, NOM1, MDC1, RBM27, MTUS1, WEE1, SYNRG, ZNF106, FIGNL2, HECTD4, WASHC2A, CDK16, PABIR1, SORBS1, SRRT, NSD1, NMNAT1, DCP1A, PDZD2, ADGRE5, GIT2, ZC3H18, PRR5-ARHGAP8, SMPD4, LUC7L3, H1-4, PI4KB, PPP1CA, OSBP, WWC1, UBE2J1, FAF1, NFXL1, HEATR5B, CRYBG3, SCAF11, DDX21, PKD2, ERMP1, VCPIP1, CHMP2B, SHROOM1, VPS4A, AKAP12, KRT23, CDCA5, TPD52L2, H3C14, EPS8, IRS1, SRFBP1, BAZ2A, TACC3, EVA1B, CSPP1, ZMYM3, RSF1, KAT6A, HIRIP3, CBX8, SCRIB, GAPVD1, RPL23A, H4C11, AKT1S1, PHKB, NUP35, TBC1D4, PALM3, PAK4, KPNA3, STAT3, ATN1, NEDD4L, CHRAC1, RBM15, HMGA1, MTMR3, SH3PXD2B, MARK2, UBAC1, H4C9, ANKHD1, BIN1, AIF1L, ETV6, H1-5, ENTREP1, CTTN, SIRT2, FARP2, HSPH1, ENSA, YEATS2, KLC1, ANKZF1, DMD, UBE2E3, BCR, FSCN1, SAFB, SMARCA2, DAXX, EXOC1, FOXL2, ADAR, CCDC86, FRMD8, NUMB, FAM110A, WBP4, TOP2B, FILIP1L, SEC62, CDC20, POLR1D, RPS3, EPS15L1, ARHGAP35, PDCD11, TOR1AIP1, ARGLU1, PAXBP1, ARHGAP11A, ZC3H13, TMEM237, SVIL, SMTN, SDAD1, EPS8L1, LRRFIP1, LIG3, ARFGAP1, ILKAP, ARFGAP2, IARS1, RECQL5, SENP1, CPNE1, KIF21A, SACK1H, GLYR1, EGFR, STT3B, NR2F6, POU2F1, CLASP1, HDGFL2, MNMIP1, SMARCAD1, PRKAB1, MTFR1, SEC24D, PCBP1, NEK1, ZNF318, RPL3, UBAP2, PDCD4, FOXK1, H4C8, WAC, PRPSAP2, ARHGEF11, ZNF592, SDK2, TRIM56, BIRC6, CHD2, POGZ, INTS3, MACF1, SCAF1, NSUN2, FNDC3B, EIF2S2, LIN28B, MAP3K4, TOPORS, LRCH1, SIN3B, RBMXL1, PPP1R13L, SRSF10, MAST4, TMX1, PDCD5, CCDC9, C6orf132, KDM2A, SCLY, VIRMA, SH3D19, KIAA1217, SP110, VASP, GAB1, EXOSC10, TRPM7, MVP, SEPTIN9, MRTFA, RNF213, AFAP1, CHAF1B, RPS6KB2, PML, CEP131, PPFIBP1, MAP3K7, SHCBP1, SDK1, IWS1, RAD23B, EZHIP, ZZEF1, SERBP1, EML3, ATXN7, SRSF4, NFKB2, PAXX, BCLAF3, HECTD1, SUCO, FNBP4, LEO1, KIAA1671, KIAA1143, MSH6, ZBTB7A, DCAF15, KIF4A, LSR, PNN, CHD8, CCT4, MAGI1, DUS3L, WDR3, SLC25A46, CASP2, BAZ1B, RUBCN, PLEC, ITSN1, DDX54, KIF1B, ATF7IP, HNRNPU, CNOT3, MSX2, METTL1, MORC2, SF3B2, PPP1R3D, ATP2B4, NAA30, RB1, PARVA, AP2A1, IVNS1ABP, DNTTIP2, U2AF2, TRERF1, ATL2, KRT8, ZNF532, USP10, CAMSAP2, PHACTR2, MCM3, TOE1, ESYT1, HS1BP3, PKN3, NHSL3, CDC42BPG, CLN3, USP14, RALBP1, PLPBP, MKI67, H3-7, PEX14, MAP3K2, RPL18A, ARHGEF12, CC2D1A, DDX20, NUP98, HAUS6, MYO1C, PTPRA, PACS1, SNX17, RNASEH1, PYGO2, H2AX, UTP3, SRSF2, SRP72, MYH10, DGCR8, HNRNPL, WWP2, TRIP11, APOBR, TLE3, TLN2, POLR3C, SLC35C1, FIP1L1, WAPL, NOC2L, RRM2, ARHGAP24, FCHO2, PHF2, PHRF1, CPSF6, PDAP1, HECW2, ANKIB1, TBC1D5, KANK2, MPRIP, KRT7, SEPTIN2, WDR59, NASP, RPS27L, SPAG9, ANO6, EPS8L2, UCK1, NAT10, UNC13B, NCOR2, ERBB2, PCGF6, LMNB2, PITPNM2, NCAPH, LIG1, SPIN1, RASAL2, EIF4B, H4C13, DENND5A, CALU, EHBP1, SMARCC1, AP3D1, TJP3, KDM1A, LARP1, SLC2A1, RRP8, NCOA6, PIAS1, NHERF1, IBTK, DOCK5, DHX57, KMT2C, RBBP6, PPHLN1, CPSF1, SEC23IP, HACD3, VPS13D, BIN2, RERE, MEPCE, MAP7D2, LSM14A, ATF2, CALD1, WNK1, NOPCHAP1, RASA1, EHBP1L1, ZNF101, TCOF1, NAP1L4, SRRM2, NCAPG, SRSF3, BAIAP2, CDC42EP1, MARF1, FYTTD1, BUB1B, ACTN4, PPP4R2, HSD17B1, TLE4, NFIL3, H4C1, SSR3, HDLBP, DDX18, VPS4B, TRIP12, ZNF22, CD2AP, FRYL, CCDC120, ZGPAT, USO1, PLEKHA6, WDR43, NGRN, PGRMC2, TEAD3, ARID4B, PDLIM1, JADE3, KMT2B, AEBP2, OSBPL10, PIP4P1, PAICS, MYL12A, S100A11, FTSJ1, DNAJB6, SSRP1, PRR5, KRT76, CGB3, L3MBTL2, KIF13B, TPD52, NISCH, HID1, MID1, AATF, NOL9, PTDSS2, FBRS, RIF1, RPUSD2, H4C2, ZNF148, SIPA1, ARHGEF7, SLTM, EML4, EIF4G3, HNRNPD, GPBP1L1, IGF2BP3, FUBP3, NRBP1, RAB11FIP1, ADD1, CERS5, CHP1, C2orf72, MAST2, TFIP11, SAMD4B, ARHGEF18, LATS1, ABR, PTMA, MCM2, HSF1, SLC19A3, NAV1, DSN1, EPPK1, IFIT3, MARK3, PGK1, PEA15, MTA2, TOM1, IQGAP2, H4C14, TFPT, DYNC1LI2, PAK6, SH3BP1, CAAP1, GSE1, ZNF687, ZFP91, RETREG3, RHPN2, JCAD, GPATCH8, ARID3B, H1-2, EPB41L2, GIGYF1, MZT2B, PLEKHG3, SPEN, LIMD1, MDH1, SASH1, RBM26, HCFC1, MIB2, SALL4, STARD10, YWHAZ, HSH2D, HDGF, BOD1L1, TTC7A, FKBP4, ARCN1, PXN, PRKDC, CETN2, SPTY2D1, MAP7D1, RANBP2, ZNF296, LARP4B, PDXDC1, FBRSL1, PRAG1, H4C3, CLDN6, TCF12, PKN2, BRDT, RIC1, PRKAR1A, KTN1, MYBBP1A, CRTC3, SPATA18, USP8, ANKS1A, BRD4, VIPAS39, MIIP, SLAIN2, SRSF1, OXSR1, TBC1D10B, UGP2, RPAP3, RANBP9, AKAP11, TLN1, GRHL1, EIF3F, THRAP3, G3BP1, RPS6, ERC1, RNF2, TAF12, ZMYND8, STK3, NEK9, GTPBP1, TP53I11, TANK, AHNAK, BAIAP2L1, ROCK1, NAA38, OTUD5, SLC7A8, DCAF8, KMT2A, SYAP1, UTP18, KPNA4, LMO7, EEF1D, BICD2, CARMIL1, DBR1, EPN1, USP32, ARID5B, CCNK, CDYL, RAPGEF1, HNRNPC, AMOTL1, LRWD1, ARHGAP1, NAA11, TRIM28, RBMX, SMAP1, DSP, GOLGA4, DNMT1, CFL1, PRP4K, CDC42BPB, AMMECR1, ZRANB2, PLEKHO2, ZFP36L1, TRIM11, MIA2, UFD1, USP16, NUMA1, DNMT3B, GTF2I, POM121, PTPN14, FLNC, PAGE4, SYMPK, HABP4, HSP90B1, POLR1G, KIF1C, CLSPN, LIMA1, DENND1A, PRKAB2, WASL, ETV3, NRDC, KCTD12, ERF, TRIM3, EMD, ZC3H15, MOV10, TMCC2, HNRNPH1, SNTB2, BASP1, HMGCS1, CLDN7, EP300, LBR, CASKIN2, LCP1, YBX1, PDS5B, ZNF830, EIF4ENIF1, RPS6KA1, UIMC1, TP53BP2, SND1, UBL7, CHEK2, RAB11B, BAG2, KRT17, ELF1, OTUD3, ACACA, MYL6, ADAM19, PNISR, GATA2, CTDP1, LAS1L, ZNF768, FZD6, SH3BP4, KIF3B, NSMCE4A, RPS25, SNX5, LRCH3, TLK1, PPL, H4C15, LMNB1, YAP1, XPC, CALCOCO1, UTP20, PSMD1, SKIC2, TMEM40, HSPA5, WDR33, FAM234A, WDR75, ACTB, H3C13, SEC16A, RBM17, UBR5, CDK13, ARHGAP12, EIF4G1, GDAP1, KIF15, CTNNB1, EIF2B5, CDCA2, ILF3, HNRNPK, EEF2, SORBS3, SNRNP27, HSP90AA1, CLASP2, EFHD2, PPP1R18, IQGAP1, MPZL1, RPL12, ACLY, CHD7, HTT, EZH2, AAK1, PTPN2, ALG3, SKAP2, H4C6, PI4KA, NF1, CCNL2, SACK1B, KDM5C, CANX, LUC7L, PTBP1, VSIR, ARFGEF1, H3-4, NUP160, SQSTM1, NFRKB, RBM12B, DDX55, DOCK9, PDHA1, DCP1B, EMC8, PRKAA1, PHF8, TBC1D14, RSRC1, ARFGEF2, GIT1, NUCLEOLIN, ZDHHC18, TRIM24, HSP90AB1, MIEF1, GRAMD2B, PPP6R2, TIAM1, DNAJB2, NOP2, DIDO1, PRKCD, CBX4, ST13, PCF11, CYP19A1, COBL, STX12, PARP14, PHF3, GRAMD1B, METTL3, EPS15, DYNC1H1, ACSS2, SH2B2, SIN3A, MLLT1, TMEM245, PPP1R2, ELAVL1, GTF2F1, OSBPL3, CHMP1A, PUM1, ZYX, EEF1G, TDRP, SRF, CCNY, TJP1, SURF6, KHSRP, PPP1R12A, SCAF8, EPB41L1, UNG, IRF2BPL, SPTAN1, RBM6, ARPP19, JPT1, EAF1, SEMA4C, MPHOSPH8, TRA2A, ZC3HAV1L, CARHSP1, XRN2, MED1, DEK, ZFC3H1, SPAG5, MAPK3, TRAFD1, AIFM1, TBX2, MEF2D, MUS81, MED26, ACTA2, AFAP1L2, H4C4, CSDE1, OCLN, RRP1B, FRS2, RBM8A, USP36, BLOC1S3, EEF2K, SNAP23, HDAC4, NBPF20, LRBA, PRPF40B, CLIP1, SAC3D1, HSPA4, PDPK1, GCFC2, RPS27, AMOT, LARP7, PBXIP1, WFS1, C19orf47, SRC, SRRM1, KIF23, CKAP5, CD276, PRCC, WBP11, TP53BP1, FGD6, SYNE2, CIZ1, XPO4, FOXO4, EFS, RPAP1, PELP1, FKBP15, FAM53C, FAM193A, THOC5, ATP7B, SH2D3A, BCL7B, PTPN1, SRSF11, TRIP10, DDX3X, KRI1, PRR12, FUBP1, CDC42EP2, TUBA1C, ALS2, FZR1, ATG9A, CCDC186, POLR2A, LARP4, EIF3B, COPE, FOXM1, EAPP, TPD52L1, RPS28, NEDD1, ZCCHC8, JMJD1C, NDC1, WIPF2, ELAC2, RAD18, BRAP, TBC1D1, POLD3, H3C15, TPI1, SMARCC2, PARP4, ARHGAP32, GTF3C3, PUS7, PTPN3, AKAP13, CAD, DDB2, SEPTIN7, CGN, ITPRID2, RIOK2, ASAP3, MAP3K20, GATAD2A, BAZ1A, SCFD1, SOWAHC, BAG4, NLRP2, CDC42EP4, APPL1, AKAP8, PPFIBP2, ELF4, PHLDA2, DUS2, RBM33, NOP56, MAP4, EIF2A, NOL8, PSMD2, CCDC6, TLE5, SMARCA4, SAFB2, SFSWAP, PTOV1, ALB, GJA5, PGAM1, SSR1, RNF113A, NUP88, BRI3BP, DHX29, RTKN, IQSEC1, SMC5, GATAD2B, EHD2, PTDSS1, MPDZ, RYBP, MAP3K1, WIZ, CDK17, FOXK2, LSM11, IRF2BP2, CDK12, PAGR1, RRAS2, ERVW-1, USP20, RNPS1, FNDC3A, TOX4, TTC7B, PDLIM2, MAPRE2, C1orf52, PPP1R12C, ZNF814, SACK1G, GPN1, PGRMC1, MCM3AP, DOT1L, POLA2, PUM2, FRMD6, UBA1, KMT2D, PHC3, AHCTF1, NPAT, RHBDF2, DLGAP4, CAP1, NGDN, EXOC7, GPATCH4, CTPS1, ARK2N, SLC2A3, TMPO, YBX3, ABCF1, TRIO, EIF3C, OSBPL8, IGF2R, ERCC6L, NIPBL, BZW2, LYN, NSFL1C, COG7, MGA, TADA3, RPS10, PAPOLA, F11R, EPN2, RAP1GAP, CCNL1, EPB41, FGA, MYPOP, F2RL1, NKAP, SHROOM3, NUCKS1, PPP1CB, AHSG, RAF1, RPL30, RSL1D1, UBE2O, DKC1, MCM10, PPIL4, RPL13, SETX, MICALL2, ABLIM1, MFAP1, MYO18A, PTS, RAPH1, ZNRF2, LASP1, DDX24, DTX3L, RPS6KA4, ACBD4, HDAC2, DNAJC5, G3BP2, VDAC1, UBR4, CDK5RAP2, ARF3, PCNP, WRNIP1, FAM110B, EPRS1, ICE1, FRMD4A, LEMD2, CTR9, NFKB1, DOCK7, TTN, VGLL1, CPEB4, ARHGAP29, CCAR2, AAGAB, EPC2, KRT19, DDA1, NFX1, IRS2, MTA3, SLIRP, CHAF1A, UBE2E2, CARS1, PIEZO1, EBAG9, CXorf38, TRPV3, MAP7D3, IRF2BP1, AAAS, FXR1, PARD3, RAB8A, SAP130, NPM1, PPP6R3, CBLB, PPP6R1, RHBDF1, NECTIN2, RALGPS2, KDM2B, EFR3A, LDB1, ESYT2, KIAA1191, ZNF316, OIP5, RRBP1, MYH9, CBS, PRRC2B, TICRR, ISCU, PDLIM4, TGS1, YY1, PHLDB1, SRPK1, SET, AKR1B1, TVP23C, GGA3, GTF3C1, PAWR, FXR2, MED14, PHF6, SDE2, MTMR4, KNOP1, SMG9, CDK2, PRMT2IP, NCK2, FNBP1, GDI2, TGFBR2, ELL, PKM, SH3KBP1, ZFAND3, BICRA, RPP25L, ZDHHC5, ERBB3, CTNNA1, DSG2, DLX6, ZBTB34, NSRP1, LRRFIP2, WWOX, WDR20, SYNPO, SPAG1, SERINC1, VAPB, GTF3C2, TRA2B, TMEM115, SMARCAL1, SRSF7, RPRD1B, CBX3, PKP2, NME1-NME2, REEP4, RBM5, ASAP1, NCK1, TTF2, EIF4EBP1, TACC2, MAGED2, RPS6KA3, SMARCA1, ACIN1, VAMP4, HNRNPA3, ING5, DDHD1, MYO5B, PAK1, STRN4, HSD17B4, EHMT2, COBLL1, ARHGAP27, RYR2, SH3BP5L, RBM39, ESF1, TFG, BRD7, RPL14, MLLT10, ZC3HC1, THNSL1, CDK18, SLC1A3, SNX2, MAPRE1, PTGES3, TNIK, YTHDC1, WRAP53, STXBP5, REPS1, ERRFI1, API5, XAGE2, PCBP2, NAP1L1, KSR1, ATXN2L, PRPF3, DNAJC1, THUMPD1, BZW1, PEBP1, CRACD, NANS, EPB41L3, STAT1, CTTNBP2NL, INTS1, AFDN, PHIP, ZNF609, RNF8, MSTO1, TPM1, PACSIN3, FLII, OFD1, HIC2, PPIG, RALGAPA2, CD2BP2, TNK1, MISP, PI4K2A, RPL34, RPTOR, ATG2B, FBL, CEP43, DPYSL2, MIA3, YWHAQ, BUD13, ANKRD54, SNX25, CDK11B, BCL9L, PALM, H4C16, UFL1, USP39, DNTTIP1, EPHA2, CCDC61, EXOC2, SEC61B, STRN3, RNF20, MEA1, FAM174C, GIPC1, CDC5L, YTHDC2, SPATS2L, DDX10, THOC2, HMG20A, DNAJC21, FOSL2, SART1, GNAS, PNPLA2, CRKL, PJA1, CAP2, CDK11A, DHCR7, INPPL1, CTPS2, CTNND1, TSLIG2, PDLIM5, DDX41, CLTC, STIM1, TMEM184B, DLG5, SFPQ, KANK1, AKAP17A, AFF4, ACSL4, MYCBP2, RAD54L2, GSTA1, PPME1, NME1, HNRNPF, MATR3, RABGEF1, BRD8, HSPB1, TMEM87A, BRAF, AFAP1L1, RABEP1, ANP32B, PKP4, GPS1, VPS50, H1-0, ADCY6, NELFA, GAPDH, CXorf49B, CCDC88C, MAGEA4, CHD4, SBNO1, PRRC2A, MTFR1L, DHX8, MTA1, TMEM201, BSG, EVL, NAV2, SYNJ1, CASC3, CDS1, CAST, GORASP1, MAP2K4, GSK3B, MARCKS, STRIP2, NOLC1, CBL, CEP170B, PEG3, EIF4EBP2, AFF1, PPM1J, RBM15B, MVD, AGFG1, GPAT3, MARVELD2, ANP32A, VDAC2, NUP153, CNOT12, SRSF9, SHANK2, KCTD3, BCL9, FHOD1, RAD23A, APC, DIAPH3, NACC1, NMT1, RPL17-C18orf32, TMX2, NUP107, SETD2, SAMHD1, GNG12, SLC7A4, SMIM13, CHFR, ATXN1L, ATXN2, BABAM1, RNPC3, RBM34, RIPOR1, DDX42, CAMK2G, RTN4, BAD, PHLDB3, SREBF2, EMC4, RPS2, MASTL, TSC22D4, STRN, MON2, PEAK1, CCDC97, DICER1, TPR, STAM, ADAM9, PBRM1, TNFAIP3, SF3B3, AXIN1, CLN6, LMNA, DDI2, MAP3K8, NCBP1, CWC25, MRPS16, PRKAR2A, TASOR, MTRES1, CRYBG1, WDR26, TASOR2, CLINT1, NUFIP2, MAP4K4, INCENP, ZC3H11A, ANAPC1, MAPK4, ANXA1, PPP1R37, NRIP1, PPM1G, REXO1, GCC2, DCTN2, KHDRBS1, PAK2, BAP1, TTC33, FAM169A, XRCC1, SLC7A2, EIF5, RPL15, PTPN12, ATP13A3, MICAL3, MRTFB, FLNA, HDAC1, RPRD2, MELK, HNRNPA1, CEP350, ZC3HAV1, MAP7, H4C12, MTDH, ENAH, CIAPIN1, ENO1, IRX2, SF3B1, RBM25, PPFIA1, ZC3H4, OGA, SIRT1, EIF2AK4, SF1, UPP1, SZRD1, HDAC5, RICTOR, TEX2, SLC4A2, CBX2, ANXA2, AP3B1, PCIF1, SSH1, CDC42BPA, TANC2, SMC4, DTX2, CSTF2, RBM14, SUPT16H, ZNF185, PLIN3, STK26, ARID3A, GSS, MSL1, PLEKHA5, NHSL1, PALLD, RCC1, RAI14, UHRF1, MAPK14, OTUD7B, KIAA0930, FAM91A1, SLK, PIKFYVE, INTS12, ANLN, TRIM33, TRPV2, OGFR, SMARCA5, C2CD5, ARHGAP5, PSMA5, ARHGAP45, RBM10, GTF3C4, HTATSF1, DDX1, MYO9B, HLCS, PSD4, PIK3C2A, SNIP1, NKTR, CLASRP, PGM1, CSTF3, SEC31A, RIC8A, RSRC2, CELF1, TUBA1B, UHRF2, SCAPER, RABGAP1, TBX3
